Paper: PMC8620498
Gene lists read by software from the paper's tables and supplementary files (Rummagene). Names were converted to human gene symbols, whatever the organism studied; row order is not kept.

Column: pharmaceutics-13-01869.nxml--Formulations; pharmaceutics-13-01869.nxml--Unnamed_0
Caption: **Table 3**  Pharmaceutical evaluation and measured responses of the prepared oral fast-dissolving films loaded with PX nanosuspensionF1F2F3F4F5F6F7F8F9F10F11F12
Genes (10): ATP5PF, F10, F11, F12, F2, F3, F5, F7, F8, F9
